Paper: PMC10821396
Gene lists read by software from the paper's tables and supplementary files (Rummagene). Names were converted to human gene symbols, whatever the organism studied; row order is not kept.

Column: pharmaceuticals-17-00017.nxml-Table_1-Formulation
Genes (6): F7, F5, F8, ATP5PF, F3, F2
